Source: Rummagene, which extracts columns of genes from supplementary tables. Genes are given as human symbols even where the study used another organism, and not in the table's order.

Genes (1108): SUFU, IGF2BP2, STAMBPL1, USP33, KIF1C, PSAT1, STEEP1, ENAH, KIF5B, PHF8, POLR2H, CEP350, FKBP3, CDC37, CRYBG3, TJP1, ANKRD17, PFN1, TRAPPC5, ODF2, CHERP, GIGYF1, RPL9, EDC4, OGA, SNRPE, GOLGB1, CRMP1, HSPH1, RPLP0, DST, STAT2, ADO, UEVLD, DCP2, PKN2, MCM10, TDRD7, MYH9, AAGAB, CORO1C, SMCR8, EIF4H, PPP1R35, CEBPG, MTFR1, THOC3, TCF20, PALD1, RANBP1, PROSER2, REPS1, COPA, GCN1, IFT172, NAP1L1, SEC16A, ABCF1, UBL4A, FBXO5, ESPL1, TEX9, GSPT2, H2BC15, ANXA1, TIMM44, RASA1, SYNCRIP, CSRP2, EEF2K, RANBP3, ZC3H14, PIP4K2C, ZBED8, RNF114, MPRIP, SF3B3, ABRACL, EEF1D, ATF6, DRG2, ZFP36L2, MCM7, TRIM56, MEX3A, SPART, YBX3, CDK1, CNOT8, ATAD2, ATXN2, HCFC1, RPAP3, PRRC2B, ZFAND6, PTBP3, PDE10A, TTF2, PMS1, IPO7, GTF3C1, APBB1, INPP5B, CEP170, TAF7, NAB1, MLH3, SYNJ2, BET1, PSRC1, EIF4G2, CCDC43, MLXIP, VPS13C, JMY, PARP4, RIOK1, TRAPPC10, COG1, ARHGAP21, SAMD4B, GNE, ERC1, LSM14A, DENND1A, CYLD, TRIM26, SPOCD1, KIF7, SNUPN, SPTAN1, LTV1, BCAS3, CHAMP1, NUP88, MTDH, ROCK1, EMD, IGF2BP1, YTHDF2, STAU2, GTPBP1, DDX3X, WNK2, POLR3A, ODAD2, MIB2, ITGB1, WDR20, RBM17, ENTR1, OPTN, SERBP1, WDR41, MYCBP, REL, TPX2, EIF3A, AGFG1, WIPI2, ZC3H3, WDR18, LSM12, SMN1, WASF2, PTBP1, MAP7D3, ALG13, DSP, PHKA1, DDX46, ERBIN, NEK9, TRIP12, CSK, OTUD7B, SHMT1, DLD, RNF214, TRIP6, CHORDC1, TAB3, IGF2BP3, LASP1, SNAP29, RBM22, CLINT1, SPAG9, ACACA, THRAP3, STMN1, POP4, SNAP47, NOB1, PSMA1, DENND4C, MAGED2, PDCD4, SHROOM3, ZYX, CCDC6, IBTK, RC3H1, PCNP, SACK1B, PTPMT1, MAPRE1, SACK1G, DHX29, KCNH8, CUEDC2, CDC42BPB, PCCA, TEX2, C1orf198, CEP192, SCD5, SPATS2L, ARPC5, MSTO1, RDX, BLTP2, ERCC6L, EDRF1, ZNF629, SIPA1L1, CDC27, CFL1, DDX18, UBE2V2, UBR4, ORC3, ACTMAP, LYPLAL1, DCTN2, USP45, TLE3, NEDD8, RABL6, GCC2, TTC28, ARHGAP35, RPS14, PPME1, SULT1A1, SKIC2, MAP7D2, DDX42, BORCS6, BAG2, TES, ABCF2, ILF2, CSDE1, GEN1, ZWINT, CHUK, ZNF516, MARF1, BCR, CPEB4, EPB41, SOWAHC, FAM107B, ARHGEF18, MYCBP2, LCA5, FBF1, EXD2, HMGA1, MTR, DNM1L, ADISSP, MELK, SYF2, RAN, NPAS4, RC3H2, LIMA1, PIK3R4, PTTG1, TXLNA, SHC1, SART1, CDC25C, SYNRG, MKRN2, VCPIP1, IPO11, RSPRY1, BTF3, WDR75, CHD1, PPFIA1, SDCBP, C1orf35, CCAR2, GTSE1, YTHDF3, N4BP2, PRRC1, FKBP7, AIF1L, CCP110, LIMCH1, NUP98, CEP170B, SRRM2, DPYSL2, NACA, FAM161A, STRAP, OCRL, SNRPD2, AHR, YWHAE, HAUS8, SKP1, TTLL4, HNRNPF, NDC1, RABL3, AKAP11, WDR44, MAP4, MAP4K5, DDHD2, PFDN6, MAPRE2, ABI1, DPH5, VPS33B, APC, EIF3D, ACTR2, GEMIN5, PSMC5, CFAP298, PIK3AP1, CEP43, CCT6A, GRK2, EEF2, IQCB1, JPT1, MATR3, ZNF638, RAB3GAP2, SON, HGS, PLEKHG2, NUP214, PATJ, NUDCD2, RPS20, CAST, NAV1, FKBP8, ZNF460, MAP4K4, PINX1, AP3S2, SPATA2, UBAP2L, PIK3C2A, RUVBL2, HSPA4L, TTC4, ZC3HAV1, SCRIB, IK, EEF1G, TANK, CHMP5, PBK, PPP1R12A, DDX31, CAMSAP1, RAD51C, S100A11, HBS1L, ILF3, NFATC1, HMMR, PLCH1, MAFG, TMPO, GPATCH4, SNX9, CALD1, NF2, BACH2, GGA3, GON4L, TNRC6C, ACLY, NUP93, EIF4B, CAMSAP3, EXPH5, CCT5, CDV3, STK26, CBS, SMG7, BRIP1, ANKS1A, R3HCC1L, EIF4G1, ZGRF1, SHTN1, CCT4, PRDX1, CDC37L1, TACC3, TWF2, XRN1, KCTD10, AMOTL1, PDCD5, PATL1, SPC24, STAM, XRCC6, GOLGA3, PFDN2, MINK1, DDX6, CCT2, NFX1, TOP3B, PURB, NEDD1, FSCB, OSCP1, COBLL1, SUGP2, KTN1, TARS1, GTF3C5, TFDP1, IPO9, HAT1, GAPVD1, FBXO9, BORA, UBAP2, AVEN, MED23, BUD13, MACF1, KNSTRN, KATNB1, TXLNG, HDLBP, TXNRD1, RBM14, PPP2R5D, RNF10, IRS4, KNTC1, EIF5, NAA30, ZC3H7A, EFHD1, RPL6, TBC1D15, RAPGEF6, RAB11FIP5, METAP2, NISCH, UTRN, DNAJC1, LRRC59, UBXN6, STAMBP, RANGAP1, MEIOC, RAB11FIP1, TBC1D25, UBE2V1, CNOT4, ZFP91, DLGAP5, KIAA0825, AHCY, ITPK1, NEK1, SACS, HNRNPU, NMT1, COPZ1, CORO7, RPS17, HNRNPUL1, LEMD3, TTC9C, NUDT21, CHMP4B, PSME3IP1, AHNAK, TBC1D23, LRRC40, DHX57, CUL1, TRIM28, WNK1, RUFY1, BCAP31, CCT7, UTP14A, MAP7D1, CSNK1E, MARCKS, HNRNPM, DIAPH3, SLC1A5, MRPS31, ATG3, RAB11FIP2, BCAR3, GRIPAP1, UBAP1, GPATCH1, MAP7, CDCA5, EPRS1, HNRNPA1, WDR62, XIAP, ANKHD1, SAV1, RABGAP1, EDC3, USP10, ARL6IP5, CHMP1A, USP7, LLGL1, MAST4, MAPT, EXOSC8, PADI4, FAM114A2, LATS1, USP15, RPL4, LUZP1, L1TD1, ITPRID2, KRT18, MCM4, LGALS4, STON1, RAB3GAP1, MPHOSPH9, ZNF536, TNRC6B, PPP1CA, CDC20, CCNB1, TUT4, COG6, MRTFB, MIF, PCM1, GKAP1, FLOT2, ZMAT2, DDX27, WDR77, BEGAIN, KIAA1671, AFAP1L1, CCDC28B, CBL, DYNC1LI1, CNN2, CSPP1, FHL1, NCOR2, YTHDC2, ANKS6, NUP42, TCP1, CCDC97, USO1, RPS18, CNOT12, CACYBP, SGSM3, RPS3A, G3BP1, SH2B2, VAPB, ZPR1, SLC29A1, ABCF3, ABLIM1, SWT1, TXN, NUP107, SF3B5, UNK, VPS39, EIF4EBP1, CCDC9, SRP68, DYNC1LI2, UPF2, CAPZA1, SH3KBP1, CAPZA2, CUL4A, MZT2A, EIF3E, NUDCD3, EML4, PLEKHA5, TMF1, PTPN14, NCAPG, MADD, WDR45B, ABL2, DDX10, ESYT2, RPS10, SH3GLB2, EGLN1, ABCC5, HBQ1, UBE2M, AMOT, ARFGAP3, PAK2, LARP4B, RABGAP1L, FLNA, FASN, NOSIP, FGD1, YEATS4, FAR2, TDRP, PLIN3, TMSB10, PI4KA, FXR2, SMG9, PIK3C2B, MCRIP2, FAM120A, EXOC4, NUDC, WASL, TACC2, JCAD, HNRNPL, FAM89A, TCF12, ECT2, ISYNA1, PAICS, DNAJC12, TACC1, WDR36, C1orf52, SEC61B, KIF16B, MCCC1, PDLIM5, ENSA, AIP, ADAR, NCOR1, PABPC1, SF3B1, N4BP1, TROAP, SECISBP2L, PDLIM7, PSMA4, CDKN2AIP, CCDC22, SYMPK, SMAD9, POMP, KLC1, PROSER3, HUWE1, RRP1B, TDRD3, NONO, PHKA2, VEZT, TTK, AKAP9, ATXN2L, PTPN1, SPICE1, UPF3B, HSPD1, TMOD3, LSM14B, DENND6A, WDR59, FBRSL1, RPL14, HINT1, C1orf50, DBNL, CDC73, HECA, CDC16, VCP, AKR1A1, IQCC, OSBPL6, HNRNPH3, BLTP3A, BLTP3B, LIMD2, AFDN, TMEM263, ZFYVE16, MKI67, KNL1, COMMD8, CTTN, ENO1, MTMR6, CKAP4, NUP133, ARHGAP1, SLCO4A1, LARP6, ANKRD28, VPS28, KDM3B, TSC2, CNOT3, EFHD2, MYOM2, LZTFL1, NPM1, CAPN7, TAGLN2, NCKAP5L, CKAP2, TSN, ZFP69B, CC2D1A, CIP2A, RPL19, CLMN, BUB1, SCIN, LIN54, TRIM47, ESYT1, SOD1, LZIC, CCNDBP1, RICTOR, SQSTM1, STAT1, SBNO1, ARHGAP12, URI1, PCBP1, PTPN12, SURF6, PDXDC1, LBR, DCTN4, TRAP1, VARS1, SND1, ATG2A, RPL7A, COPG2, MYO9A, PRRC2C, SNX6, SORBS2, PPIG, IGF2R, DCTN1, KHSRP, GAK, DDX39B, PEX19, LPP, EIF4E, AHCYL1, CEP295, LIG3, HAUS6, KANK2, PXN, RWDD4, TRIM25, PHGDH, AHNAK2, R3HDM1, DCP1B, TJP2, PEX5, SH3PXD2B, PPFIBP1, TPD52, TANC1, RNASEL, UPF1, CPLX1, ZFAND5, SLC16A1, DCLK1, LARP4, SEC23IP, PSMD14, NCAPH, CNOT1, SEC63, PRKAR2A, PUM1, TP53BP2, TSNAX, PDLIM1, GSTO1, PIM3, USP24, SNRPC, FMR1, UNC45A, MOB3B, GGA1, HOOK1, INPP5F, CEP85L, DDRGK1, PAF1, ZFP36L1, PKN1, BAX, EEF1B2, PRPF18, SKA3, SYAP1, SLC25A6, ANXA2, ASNS, PNRC1, RFC4, PUM2, KIAA1191, RANBP2, MAMLD1, TSTD2, HARS1, AP3S1, CRCP, CNOT2, PC, UBIAD1, PCBP2, HAUS4, ARHGEF2, ELAVL1, CWC27, BRCC3, FUNDC2, PROSER1, EXOC7, DVL3, FHOD1, CKB, AKAP12, PRR12, CCT8, CLCC1, MYO6, SLK, NRBF2, NUP188, BIRC6, SLC25A5, EIF4E2, PCMT1, DNMBP, FRMD4B, SF3B2, BEND3, ZCCHC14, CLIC4, ADAMTS2, TLN1, KIF11, HELLS, LIMD1, LARS1, PDAP1, TIAL1, SH2D4A, ANAPC1, PKN3, SEC31A, CHMP7, RALGAPB, SASS6, GTF2I, NUP155, CPEB2, GRSF1, CARMIL1, ARFGAP2, SRP54, AATF, CDC7, EIF4G3, TBCB, ZNF703, DDHD1, EGF, VIM, MCAM, PNRC2, USP54, NBR1, FRY, RINL, NCOA7, PSMD6, TOM1L1, DOCK7, MYO1E, PARP1, EPS15, GANAB, E2F2, PGLS, GPBP1L1, SECISBP2, COMMD10, ZCCHC3, BRAP, MAP3K10, ECHS1, TOMM20, STRN4, BPNT1, PLK1, ALMS1, EIF3H, TXNDC9, ARFGAP1, FXR1, IARS2, GINS4, CCDC120, TMA7, RTL8A, CCDC124, SNCA, UNG, TUT7, ASCC3, FAM193A, EPB41L2, EDF1, SMG8, MTUS1, NUDT12, C1orf122, NSMAF, TRIP4, IRS2, LSG1, COQ8A, ZC3H15, ATG2B, KIF14, ANKRD52, SNX17, CD2AP, VBP1, MAP1A, SUGT1, MIA3, MTRR, KLC2, PSME1, AKAP1, YTHDF1, NUFIP2, BYSL, MAP1B, TK1, TPD52L2, ARCN1, MRPL30, BBS7, PTCD3, NOP53, MAGED1, PAK4, MCRIP1, TRAPPC9, RBM10, FAM50A, STAT3, ERICH1, AASDHPPT, KLHL27, PABPC4, TNRC6A, RTL8C, CFAP97, PRRC2A, MRE11, PYCR3, NUDT5, SNX2, YBX1, HNRNPA2B1, GSPT1, FUBP3, TTC1, SNRNP200, BRCA1, RPS2, G6PD, PSMD1, BUB1B, POLR2D, LARP1, SEC22B, MICAL3, TUBGCP2, GIGYF2, IGBP1, TEP1, TBC1D5, FAM13A, ELP4, STMN3, GLO1, RPL29, CDC123, PHB2, SH3GL1, GPBP1, MYO9B, ELOA, CTNNA1, STAU1, CEP55, DCP1A, PKP2, PSME3, KIF23, CASC3, GGA2, SCP2, PDLIM3, GLMN, DIAPH1, SMG1, USP8, PAWR, AMPD2, TMEM209, CCDC102A, DSG2, SMAP2, MVB12A, PTPN23, PPIP5K2, CNN3, RPL24, PTTG1IP, PSMC2, PYM1, TNS3, CCDC138, CUL4B, PAIP1, NUMBL, HELZ, G3BP2, ANKLE2, PEA15, PRDX6, FAM117B, PLEC, ZC2HC1A, ZNF609, EIF4ENIF1, PALLD, MTF1, FARSA, RNASEH2A, SRGAP2, HK2, SNCB, TRIM37, CPAP
Column: 42003_2024_6112_MOESM8_ESM.xlsx-b_TurboID-Gene_Names_1

Paper: PMC11082246 (part 2 of 2)
